Gene lists read by software from the paper's tables and supplementary files (Rummagene). Names were converted to human gene symbols, whatever the organism studied; row order is not kept.

Genes (8): ATP5PF ATP6AP1 CXCL12 CXXC5 GAPDH IL6 SDF2 SDF4
Column: peerj-13-19668-s008.xlsx-Figure_3C-Unnamed_7

Paper: PMC12255245
